Source: Rummagene, which extracts columns of genes from supplementary tables. Genes are given as human symbols even where the study used another organism, and not in the table's order.

Genes (8): WTIP, ROR2, TENM3, TSKS, FRAS1, SMOC2, ITGA8, ACSS3
Column: 12864_2023_Article_9215.nxml--Gene_name
Caption: In Tables 3 and **4**  Top down-regulated genes in rumen of treated vs control dairy buffaloes identified using NOISeq tool (prob ≥0.8). (FC: fold change)ACSS3ROR2SMOC2FRAS1WTIPITGA8LOC112580184LOC102400339TSKSTENM3

Genes (14): DES, TSKS, KCNK10, DUOXA1, CDO1, IGFBP6, ACTB, MLST8, MPND, S100A11, WTIP, MYH11, SELENBP1, IGFBP2
Column: 12864_2023_9215_MOESM5_ESM.xlsx-Foglio1-Unnamed_2
Caption: selected and analyzed by reverse-transcription qPCR (rt-qPCR). cDNA was obtained by reverse transcription of **5**  Additional file 5: Table S5. List of primers used in rt-qPCR experiments

Genes (40): KCNK10, NUDT18, ARFGEF3, MPND, ANAPC5, TCF7, LAMA1, UPP1, SOCS2, DUOXA1, CFAP43, IGFBP6, TPPP, GSDMC, CEP70, ISL1, EGFL8, COL4A6, HYKK, BMP6, DUOX1, CSTA, CACNG4, TNXB, GREB1L, PNLDC1, FCER2, ATP2B4, SIM2, DUS4L, ATG9B, SLURP1, SCARF1, SLC46A2, DNAJA4, ZNRF1, HSD17B13, TPPP3, MLST8, HSF4
Column: 12864_2023_9215_MOESM4_ESM.xlsx-GOEA_UP-Unnamed_10
Caption: treated versus controls buffaloes, identified using EdgeR tool. Overall, DEGs were functionally associated with **4**  Additional file 4: Table S4. List of GO terms significantly enriched in genes up-regulated and down-regulated in treated buffaloes in comparison with control animals

Genes (42): CD302, STK3, ZFYVE16, MYH11, CDC42EP5, PM20D2, SYNPO2, SELENBP1, IL6ST, DES, LY75, MARK1, DNAJB11, PDE3A, IBTK, NYAP2, KIF21A, TENM3, S100A11, SMARCA1, MYO18B, PODN, CDO1, CCP110, ROR2, TGM2, F2RL2, PEMT, ITGA2, LRP2, GRB10, EID3, LIFR, GDAP1, SMOC2, LEF1, HSP90B1, SESTD1, CTSC, TTPA, TCEAL1, CADPS
Column: 12864_2023_9215_MOESM4_ESM.xlsx-GOEA_DOWN-Unnamed_10

Genes (108): CADPS, ZNRF1, SYNPO2, ANAPC5, SMOC2, BMP6, SREK1IP1, DNAJA4, DUOXA1, C1R, TRIM7, COL4A6, IGFBP6, MYH11, CACNG4, CFAP43, HSPA12A, GRB10, FCER2, CDO1, CEP70, SELENBP1, SESTD1, MARK1, TFAP2E, HSP90B1, ROR2, IBTK, KCNK10, DUOX1, PNLDC1, CCDC17, LIFR, MUC15, PODN, IZUMO1, HSF4, NYAP2, PEG3, ISL1, STK3, GDAP1, CCDC85A, TTPA, IL6ST, SOCS2, PRR19, MYO18B, LRRC61, LEF1, TENM3, ZFYVE16, SLC46A2, TPPP, MKRN3, WHR1, UPP1, SCARF1, ITGA2, DES, TPPP3, PDE3A, GREB1L, ATG9B, HYKK, MEDAG, LRP2, ATP2B4, TNXB, KIF21A, LAMA1, DNAJB11, QTGAL, ZNF774, PACC1, NUDT18, IFI44L, CD302, RTL5, MPND, DUS4L, LY75, GSDMC, S100A11, ARFGEF3, CCP110, GFOD1, TCEAL1, PEMT, F2RL2, ZNF618, SAMD11, SIM2, EGFL8, CDC42EP5, HSD17B13, TGM2, PM20D2, SMARCA1, EID3, CTSC, SLURP1, CSTA, WARS1, STK38L, TRIM14, TCF7, MLST8
Column: 12864_2023_9215_MOESM3_ESM.xlsx-EdgeR-Unnamed_1
Caption: < 0.05 as significance threshold. This analysis identified 155 DEGs (Fig. 1; Additional file **3**)  Additional file 3: Table S3. List of DEGs identified with EdgeR and NOISeq analysis in treated buffaloes in comparison with control animals

Genes (30): DCBLD2, LUM, ACSS3, TENM3, FRAS1, GREM1, COL1A2, IGFBP2, DUOXA1, ARFGEF3, SVEP1, BMP6, TPPP3, PNLDC1, TCN1, SELENBP1, HMCN2, LAMA1, IGFBP6, CD302, SMOC2, ITGA8, WTIP, TSKS, ASPN, SLURP1, DUOX1, GFRA2, LIFR, ROR2
Column: 12864_2023_9215_MOESM3_ESM.xlsx-NOISeq-Unnamed_1

Genes (15): TPPP3, DUOXA1, IGFBP6, ARFGEF3, SELENBP1, DUOX1, TENM3, SLURP1, LIFR, LAMA1, PNLDC1, BMP6, CD302, ROR2, SMOC2
Column: 12864_2023_9215_MOESM3_ESM.xlsx-Common_DEGs_EgdeR_NOISeq-Unnamed_1

Paper: PMC10029215
